Paper: PMC12419844
Gene lists read by software from the paper's tables and supplementary files (Rummagene). Names were converted to human gene symbols, whatever the organism studied; row order is not kept.

Column: ACEL-24-e70145-s001.docx-0-Gene_Symbol
Genes (10): CD40, CD44, CD80, INSR, IRS2, LIF, MECP2, MRC1, RUNX1, TGFBR3
